Paper: PMC3169945
Gene lists read by software from the paper's tables and supplementary files (Rummagene). Names were converted to human gene symbols, whatever the organism studied; row order is not kept.

Column: aabc-2-017.nxml--Gene_symbol
Caption: compared to identify 22 differentially expressed candidate diagnostic genes that fit the filtering criteria (**Table 1**)  Bladder cancer diagnostic genesSPARCL1MYH11FHL1ACTA2MYLKTPM1CNN1ACTG2MYRL2DESTAGLNFLNACSRP1DFLPPACTCMIFH2AFZRPN2DBI
Genes (20): ACTA2, ACTC1, ACTG2, CFD, CNN1, CSRP1, DBI, DES, FHL1, FLNA, H2AZ1, LPP, MIF, MYH11, MYL9, MYLK, RPN2, SPARCL1, TAGLN, TPM1
